Gene lists read by software from the paper's tables and supplementary files (Rummagene). Names were converted to human gene symbols, whatever the organism studied; row order is not kept.

Genes (15): WASL, TNXB, FLOT2, ITGA11, POU3F2, ROBO1, ADAM17, COL6A3, GAP43, DLL4, CSF1, ITGB8, VAV2, FEZ2, ROCK1
Column: oncotarget-05-7610-s001.docx-2-Gene
Caption: miRNA expression that could be at least 1.5-fold restored after the addition of 5’aza (**Supplementary Table 1**)

Genes (8): FEZ2, POU3F2, ADAM17, FLOT2, TNXB, GAP43, ROBO1, COL6A3
Column: oncotarget-05-7610-s001.docx-3-Gene
Caption: miRNA expression that could be at least 1.5-fold restored after the addition of 5’aza (**Supplementary Table 1**)

Genes (7): VAV2, ITGB8, WASL, USF1, GATA2, GATA1, ITGA11
Column: oncotarget-05-7610-s001.docx-7-cDNA_clones
Caption: miRNA expression that could be at least 1.5-fold restored after the addition of 5’aza (**Supplementary Table 1**)

Paper: PMC4202148
